Gene lists read by software from the paper's tables and supplementary files (Rummagene). Names were converted to human gene symbols, whatever the organism studied; row order is not kept.

Genes (170): ABCA2 ADGRL1 ANGPTL7 ANXA8L1 APOD ASPN ATP10A ATP6AP1 ATRN BACE1 BAD BCL6 BEST1 C12orf75 C1QTNF3 C1orf122 CADM1 CALM1 CARHSP1 CCL20 CD274 CEBPB CEBPD CFAP54 CHI3L1 CLEC11A CNPY4 COL1A2 COL21A1 COL24A1 COL3A1 COL5A1 COL5A2 COMMD2 COPZ2 COQ10A CPQ CRIP1 CTHRC1 CTSK DIRAS1 DKK3 DYRK2 ECM1 ECM2 EEIG2 EIF1 ELL2 EML1 EPB41L2 ERN1 EXTL2 FADS2 FAT1 FNDC1 FRMPD4 G0S2 GADD45A GALNT1 GALNT5 GCH1 GCKR GLRX GLT8D1 GPR153 GPX7 GRPEL1 HCFC1R1 HEY2 HSPD1 IFIT1 IPO5 IRX5 ITGA11 ITGB1BP1 JDP2 KDM7A LIPC LMO7 LRP10 LRRC15 LRRC17 LRRC8E MAGED1 MAMDC2 MAP3K8 MARCHF3 MATN2 MFSD11 MLIP MMP16 MMP3 MRC2 MTHFD2 MXRA5 MXRA8 NAMPT NCKAP5L NDRG3 NFATC2 NFIL3 NREP NTAN1 OGN OMD P3H1 PCOLCE PDE1B PDGFC PDIA5 PHC2 PHF21A PIGK PIP5K1C PLEC PLXNA2 PM20D2 PNRC1 PPIC PRADC1 PRTFDC1 PTH1R PTN PTPN2 PUS10 RHOBTB1 ROR1 RPGR RRN3 S100A4 SAA1 SAT1 SBNO2 SDC1 SERTAD4 SH3RF3 SLC19A3 SLC25A28 SLC35B3 SLC38A1 SLC39A13 SLC3A2 SPARC SPIDR SULF1 TAF1D TBCB TGM2 THBS3 TLR2 TM9SF2 TMEM14A TMEM38B TMOD1 TNFSF11 TNNT3 TPPP3 TRIB1 TRIM65 TTC9 TTLL4 UMAD1 WNT5B WTAP YBX3 ZFP30 ZMAT3 ZMPSTE24 ZNF275 ZNF30
Column: supplementary_materials_ddae200.xlsx-Table_S1-Table_S1_List_of_significant_differentially_expressed_genes_P_2_97_10-6_after_Bonferroni_correction_for_16_831_genes

Paper: PMC11834983
